Paper: PMC11466230
Gene lists read by software from the paper's tables and supplementary files (Rummagene). Names were converted to human gene symbols, whatever the organism studied; row order is not kept.

Column: NIHMS2025383-supplement-4.xlsx-Table_S3-Unnamed_2
Genes (91): ADAMTS2, ADGRL1, ADNP, AJAP1, ALDOA, ASMTL, C2, CCDC157, CDH11, CSMD3, CSRNP3, DCPS, DIO3, EIF1AX, ENG, EP300, EYA1, FANCA, FCF1, FDPS, FHIT, FOXA1, FYTTD1, GGT6, GPRC5B, GRIN2A, HAGHL, HNRNPF, HNRNPR, HTR4, HYAL1, IGSF11, IL3RA, JHY, JPH3, LCK, LENG8, LIMA1, MACIR, MCPH1, MED20, MEIS3, MICAL3, MRPL2, MYADM, NDRG1, NECAB1, NETO2, NRG1, PDE12, PDE4D, PEX5L, PLCH2, PLK3, PMP22, POM121, RAB6A, RAPGEF6, SCN9A, SCNN1G, SDHAF1, SH2B3, SKAP1, SLC25A12, SLC6A19, SLC8A2, SNX6, SOD1, SPIC, SSB, SULT1C4, SYT5, TCP11L2, TDRD9, TECPR2, TIMELESS, TMC7, TMED1, TMEM132C, TNFSF10, TRPT1, TUFT1, UBASH3A, WASF2, ZBTB22, ZNF341, ZNF512B, ZNF544, ZNF555, ZNF577, ZNG1B

Column: NIHMS2025383-supplement-5.xlsx-Table_S4-Table_S4_Flanking_genes_with_significant_differential_gene_expressions_Related_to_Figures_1_S1
Genes (104): ADAMTS2, ADGRL1, ADNP, AJAP1, ALDOA, ARPC4-TTLL3, ASMTL, C2, CCDC157, CD3D, CD3G, CDH11, CSMD3, CSRNP3, DCPS, DIO3, EIF1AX, ENG, EP300, EYA1, FANCA, FCF1, FDPS, FHIT, FOXA1, FYTTD1, GGT6, GLMP, GPRC5B, GRIN2A, HAGHL, HNRNPF, HNRNPR, HTR4, HYAL1, IGSF11, IL3RA, JHY, JPH3, LCK, LENG8, LIMA1, MACIR, MCPH1, MED20, MEIS3, MICAL3, MRPL2, MYADM, NDRG1, NECAB1, NETO2, NRARP, NRG1, PDE12, PDE4D, PEX5L, PLCH2, PLK3, PMP22, POM121, RAB6A, RAPGEF6, RPUSD3, SCN9A, SCNN1G, SDHAF1, SH2B3, SKAP1, SLC25A12, SLC6A19, SLC8A2, SNX6, SOD1, SPIC, SSB, SSNA1, SULT1C4, SYT5, TCP11L2, TDRD9, TECPR2, TIMELESS, TMC7, TMED1, TMEM132C, TMEM79, TNFSF10, TOR4A, TPRN, TRPT1, TSTD1, TTLL3, TUFT1, UBASH3A, USF1, WASF2, ZBTB22, ZNF341, ZNF512B, ZNF544, ZNF555, ZNF577, ZNG1B

Column: NIHMS2025383-supplement-6.xlsx-Table_S5-Table_S5_183_genes_with_higher_than_expected_mutational_density_for_MutSpotterCV_Related_to_Figures_1_S1
Genes (147): ACVR1B, AGAP9, AHNAK, ANAPC11, ANKRD13C, ANKRD45, B3GAT3, BMP4, BTNL8, C13orf42, CDC25A, CDK5R2, CDKN1B, CDR2L, CFAP52, CGRRF1, CKLF, CRNN, CST3, CTSB, CYYR1, DDN, DMRT1, DOK5, DYNLRB1, EED, EFCC1, FAM186A, FAM47C, FCRLA, FCRLB, FOXA1, FOXO6, FST, FSTL3, FXYD3, GARIN5B, GDNF, GPR137, GRIA1, GRID2IP, HAS2, HOXB13, HOXB9, HYAL3, IFI16, IGSF11, IL36RN, IRF7, ISM2, KCNJ18, KCNJ6, KCNN1, KLC2, KLK2, KRTAP5-3, LILRB1, LILRB2, LRRC4C, LRRC57, LTAP1, MARCKSL1, MDC1, MEFV, MELK, MGAT4C, MIOS, MRAP, MUC19, MUC22, MUC5AC, MUCL3, MYC, MZF1, NDUFV1, NR0B1, OTOP1, OTX2, PABPC1, PABPC3, PDGFD, PLAC8, PLEKHB1, PNPT1, PPP2R5A, PRRT2, RAG2, RDH12, RNF168, RNF2, RNF41, RPTN, RTN4, RUNX1T1, SAMD12, SAYSD1, SERPINA9, SHISA7, SIX1, SLC26A11, SLC6A3, SMARCD3, SNAP29, SOX4, SPMIP4, STING1, STK35, SULT1C4, TAPBP, TCHH, TIRAP, TMEM9, TMPRSS2, TNC, TP53, TRAPPC2, TRPV1, TSPY2, TXN, TXNIP, TYW3, URM1, VEGFC, VKORC1L1, YPEL5, ZC4H2, ZFP41, ZNF12, ZNF25, ZNF254, ZNF257, ZNF267, ZNF283, ZNF3, ZNF429, ZNF43, ZNF430, ZNF442, ZNF492, ZNF544, ZNF595, ZNF696, ZNF700, ZNF845, ZNF891, ZNF92, ZNF93
